Paper: PMC8986666
Gene lists read by software from the paper's tables and supplementary files (Rummagene). Names were converted to human gene symbols, whatever the organism studied; row order is not kept.

Column: 12094_2022_Article_2806.nxml--Identified_actionable_mutation
Caption: Actionable genomic alterations matched to targeted therapies (Table **7**)  Targeted therapies in relation to the genomic alterationsALKRETROS1NTRKPI3KBRCA1/2EGFRFGFR2/3METBRAF V600KRAS G12CERBB2SMOAKT1IDH1TMB-highMSI-high
Genes (8): ERBB2 BRCA2 ERBB3 MET BRCA1 FGFR2 EGFR AKT1

Column: 12094_2022_Article_2806.nxml--Identified_actionable_genome_alterations
Genes (9): SMO RET AKT1 IDH1 ALK MET ERBB2 EGFR ROS1
